Paper: PMC10560734
Source: Rummagene, which extracts columns of genes from supplementary tables. Genes are given as human symbols even where the study used another organism, and not in the table's order.

Column: Table2.XLSX-Sheet1-The_Glycosylation-related_Genes
Caption: Click here for additional data file
Genes (627): A4GNT, ABCA2, ACAN, ACER2, ACTR10, ACTR1A, ADAMTS1, ADAMTS10, ADAMTS12, ADAMTS13, ADAMTS14, ADAMTS15, ADAMTS16, ADAMTS17, ADAMTS18, ADAMTS19, ADAMTS2, ADAMTS20, ADAMTS3, ADAMTS4, ADAMTS5, ADAMTS6, ADAMTS7, ADAMTS8, ADAMTS9, ADAMTSL1, ADAMTSL2, ADAMTSL3, ADAMTSL4, ADAMTSL5, AGER, AGRN, ALG1, ALG10, ALG10B, ALG11, ALG12, ALG13, ALG14, ALG2, ALG3, ALG5, ALG6, ALG8, ALG9, AMDHD2, AMFR, ANK1, ANK2, ANK3, ANKRD28, APOB, APP, ARCN1, AREG, ARF1, ARF3, ARF4, ARF5, ARFGAP1, ARFGAP2, ARFGAP3, ARFGEF1, ARL6IP1, ARSB, ASGR1, ASGR2, ASPNAT, ATP6AP2, ATP6V0A2, ATP6V1A, ATP6V1E1, B3GALNT2, B3GALT1, B3GALT2, B3GALT6, B3GAT3, B3GLCT, B3GNT2, B3GNT3, B3GNT4, B3GNT5, B3GNT6, B3GNT7, B3GNT8, B3GNT9, B4GALNT2, B4GALT1, B4GALT2, B4GALT3, B4GALT4, B4GALT5, B4GALT6, B4GALT7, B4GAT1, BCAN, BET1, BET1L, BGLAP, BGN, C1GALT1, C1GALT1C1, CA4, CAD, CALR, CANX, CAPZA1, CAPZA2, CAPZA3, CAPZB, CASQ1, CCDC47, CD55, CD59, CDKAL1, CFP, CGA, CHP1, CHST10, CHST14, CHST3, CHST4, CHST6, CHST8, CHSY1, CKAP4, CMAS, CNIH1, CNIH2, CNIH3, COG1, COG2, COG3, COG4, COG5, COG6, COG7, COG8, COL7A1, COPA, COPB1, COPB2, COPE, COPG1, COPG2, COPZ1, COPZ2, CRPPA, CSNK1D, CSPG4, CSPG5, CTSA, CTSC, CTSZ, CYBB, DAD1, DAG1, DCN, DCTN1, DCTN2, DCTN3, DCTN4, DCTN5, DCTN6, DDOST, DERL1, DERL2, DERL3, DHDDS, DNAJC3, DOLK, DOLPP1, DPAGT1, DPM1, DPM2, DPM3, DPY19L1, DPY19L2, DPY19L3, DPY19L4, DYNC1H1, DYNC1I1, DYNC1I2, DYNC1LI1, DYNC1LI2, DYNLL1, DYNLL2, EDEM1, EDEM2, EDEM3, EDN1, ENGASE, ENTPD5, EOGT, EPHA5, ERP29, EXT1, EXT2, F12, F5, F8, FCSK, FKRP, FKTN, FMOD, FOLR1, FPGT, FTCD, FUCA1, FUOM, FUT3, FUT4, FUT5, FUT6, FUT7, FUT8, FUT9, GABARAP, GAL3ST1, GALE, GALK1, GALNT1, GALNT10, GALNT11, GALNT12, GALNT13, GALNT14, GALNT15, GALNT16, GALNT17, GALNT18, GALNT2, GALNT3, GALNT4, GALNT5, GALNT6, GALNT7, GALNT8, GALNT9, GALNTL5, GALNTL6, GALT, GANAB, GBA2, GBF1, GCC1, GCNT1, GCNT3, GCNT4, GCNT7, GFPT1, GFPT2, GFUS, GLB1, GMDS, GMPPA, GMPPB, GNE, GNPNAT1, GNRH1, GOLGA2, GOLGB1, GORASP1, GOSR1, GOSR2, GPC1, GPC2, GPC3, GPC4, GPC5, GPC6, GRIA1, GXYLT1, GXYLT2, HCRT, HEXA, HEXB, HGFAC, HID1, HM13, HMGB1, HSD3B1, HSD3B2, HSPA5, HSPG2, HTR5A, HYOU1, IL15, INS, KCNJ2, KDELR1, KDELR2, KDELR3, KERA, KRTCAP2, LARGE2, LFNG, LGALS3, LHB, LIN28A, LMAN1, LMAN1L, LMAN2, LMAN2L, LRAT, LRPAP1, LUM, MACO1, MAGT1, MAN1A1, MAN1A2, MAN1B1, MAN1C1, MAN2A1, MAN2A2, MAN2B1, MAN2C1, MANEA, MAPK1, MAPK3, MARCHF6, MCFD2, MGAT1, MGAT2, MGAT3, MGAT4A, MGAT4B, MGAT4C, MGAT4D, MGAT5, MGAT5B, MIA2, MIA3, MLEC, MOGS, MPDU1, MPI, MT3, MTTP, MUC1, MUC12, MUC13, MUC15, MUC16, MUC17, MUC20, MUC21, MUC3A, MUC4, MUC5AC, MUC5B, MUC6, MUCL1, MVD, MYO1D, MYOC, NAGK, NANP, NANS, NAPA, NAPB, NAPG, NCAN, NCF1, NEU1, NEU2, NEU3, NEU4, NGLY1, NOTCH1, NOTCH2, NOTCH3, NOTCH4, NPL, NSF, NUCB1, NUDT14, NUS1, OGA, OGN, OGT, OMD, OS9, OST4, OSTC, P2RX3, PAPSS2, PCSK9, PDIA3, PGM1, PGM3, PGRMC1, PI4KB, PKM, PLCB4, PLOD1, PLOD2, PLOD3, PMM1, PMM2, POFUT1, POFUT2, POGLUT1, POGLUT2, POGLUT3, POMGNT1, POMGNT2, POMK, POMT1, POMT2, PPP6C, PPP6R1, PPP6R3, PRDX4, PREB, PRELP, PRKCSH, PSEN1, PSMC1, PTGDS, QTGAL, RAB14, RAB1A, RAB1B, RAD23B, RAMP1, RANGRF, RENBP, RFT1, RNF103, RNF139, RNF185, RNF5, RP9, RPL10, RPL18, RPL27, RPL4, RPL6, RPN1, RPN2, RPS21, RPS23, RPS26, RPS27A, RPS28, RPS29, RYR1, RYR2, RYR3, S100A12, S100B, SAA1, SAR1B, SBSPON, SCFD1, SCGB1A1, SDC1, SDC2, SDC3, SDC4, SDF2L1, SEC13, SEC16A, SEC16B, SEC22A, SEC22B, SEC22C, SEC23A, SEC23IP, SEC24A, SEC24B, SEC24C, SEC24D, SEC31A, SEC61A1, SEC61A2, SEC61B, SEC61G, SEC62, SEC63, SEL1L, SEMA5A, SEMA5B, SERPINA1, SFTPA1, SFTPA2, SFTPD, SGMS1, SLC17A5, SLC26A2, SLC35A1, SLC35A2, SLC35C1, SLC35H1, SLC39A8, SLC51B, SLC7A11, SLMAP, SPON1, SPON2, SPPL3, SPTA1, SPTAN1, SPTB, SPTBN1, SPTBN2, SPTBN4, SPTBN5, SRD5A3, SRI, SRP9, SRPRA, SRPRB, SSR4, ST3GAL1, ST3GAL2, ST3GAL3, ST3GAL4, ST3GAL5, ST3GAL6, ST6GAL1, ST6GAL2, ST6GALNAC1, ST6GALNAC2, ST6GALNAC3, ST6GALNAC4, ST6GALNAC5, ST6GALNAC6, ST8SIA1, ST8SIA2, ST8SIA3, ST8SIA4, ST8SIA5, ST8SIA6, STAU1, STT3A, STT3B, STX17, STX5, SUCO, SVIP, SYNE3, SYVN1, TBC1D20, TET1, TET2, TET3, TFG, TGFA, TH, THBS1, THBS2, THSD1, THSD4, THSD7A, THSD7B, TMCC1, TMED10, TMED2, TMED3, TMED7, TMED9, TMEM115, TMEM165, TMEM258, TMEM59, TMEM97, TMTC1, TMTC2, TMTC3, TMTC4, TP63, TRAK1, TRAK2, TRAPPC1, TRAPPC10, TRAPPC2, TRAPPC2L, TRAPPC3, TRAPPC4, TRAPPC5, TRAPPC6A, TRAPPC6B, TRAPPC9, TRIM13, TTYH1, TUBA1A, TUBA1B, TUBA1C, TUBA3C, TUBA3D, TUBA3E, TUBA4A, TUBA8, TUBAL3, TUBB1, TUBB2A, TUBB2B, TUBB3, TUBB4A, TUBB4B, TUBB6, TUBB8, TUSC3, UAP1, UBA1, UBA52, UBB, UBC, UBE2J1, UBXN1, UGGT1, UGGT2, UMOD, USO1, VCAN, VCP, VEGFB, VMA12, VMA22, XXYLT1, YIPF1, YIPF2, YIPF6, YKT6, ZC3H12A

Column: Table7.XLSX-The_univariate_prognostic_value-The_univariate_prognostic_values_of_the_30_Glycosylation-related_genes
Caption: Click here for additional data file
Genes (30): ADAMTS12, ADAMTS16, ADAMTSL1, AGER, ALG1, ATP6V1A, CAD, CGA, CNIH1, COPZ2, DAD1, FOLR1, GALK1, GANAB, GFPT2, GPC1, GXYLT2, HSPG2, INS, KDELR2, LIN28A, LMAN1, MAPK3, NOTCH3, SPTBN2, SRPRB, STX5, TMTC1, TUBA1A, TUBAL3

Column: Table3.XLSX-ICI_genes-Official_symbol
Caption: Click here for additional data file
Genes (22): ADORA2A, BTLA, CD200, CD200R1, CD274, CD276, CD80, CD86, CEACAM1, CTLA4, HAVCR2, IDO1, KIR3DL1, LAG3, LAIR1, LGALS3, NECTIN2, PDCD1, PVR, TIGIT, VSIR, VTCN1

Column: Table3.XLSX-TIS_genes-Official_symbol
Caption: Click here for additional data file
Genes (18): CCL5, CD27, CD274, CD276, CD8A, CMKLR1, CXCL9, CXCR6, HLA-DQA1, HLA-DRB1, HLA-E, IDO1, LAG3, NKG7, PDCD1LG2, PSMB10, STAT1, TIGIT

Column: Table3.XLSX-effector_genes-Official_symbol
Caption: Click here for additional data file
Genes (35): C1QA, C1QB, CCL4, CCL5, CD8A, CD8B, CLEC5A, CRTAM, CSF1R, CTLA4, CXCL10, CXCR3, CYBB, FGL2, FLT3LG, GZMA, GZMB, GZMM, IFNG, IL21R, IL7R, LILRA2, LILRB4, MARCO, MMP8, MS4A6A, NCR1, PRF1, PRR5L, SIGLEC1, SLAMF1, SLAMF8, SLC15A3, SPON2, TBX21

Column: Table8.XLSX-LASSO-20_most_suitable_candidate_Glycosylation_genes_identified_by_LASSO_regression
Caption: Click here for additional data file
Genes (20): ADAMTS16, ADAMTSL1, AGER, ALG1, CGA, COPZ2, DAD1, FOLR1, GALK1, GFPT2, GPC1, INS, KDELR2, LMAN1, MAPK3, NOTCH3, SPTBN2, TMTC1, TUBA1A, TUBAL3
